Paper: PMC10174305
Gene lists read by software from the paper's tables and supplementary files (Rummagene). Names were converted to human gene symbols, whatever the organism studied; row order is not kept.

Column: DataSheet_1.docx-0-Gene
Caption: real-time PCR of target genes (TNFA, IL1B, TLR2, TLR1, TLR6, IL8, PGES1 and β-actin, **Supplementary Table 1**)  Click here for additional data file
Genes (6): CXCL8 IL1B TLR1 TLR2 TLR6 TNF
